Gene lists read by software from the paper's tables and supplementary files (Rummagene). Names were converted to human gene symbols, whatever the organism studied; row order is not kept.

Genes (53): ALCAM, ATF2, ATG4D, BCL6, BCL9, BCL9L, CCL1, CD180, CD28, CD300LB, CD3E, CDH11, CDH2, CDK19, CDK8, CDKN2D, CLEC4G, CX3CL1, DOCK3, EBF1, EBF2, EIF5, EZH2, IGIP, IL1A, IL2RA, IL2RB, IL2RG, IL7, IL7R, IRAK1, KLF3, KLF9, LBP, LIFR, LRIG2, MAPK6, MEF2D, NKRF, PBX3, RFX3, SOCS2, SOCS5, SOCS6, SOCS7, STAT6, SWAP70, TAL1, TCAIM, TLR7, TRAF3, TSPAN5, WFIKKN2
Column: ijbsv14p0087s1.xlsx-Table_S8-Unnamed_1
Caption: Supplementary tables  Click here for additional data file

Paper: PMC5821052
